Source: Rummagene, which extracts columns of genes from supplementary tables. Genes are given as human symbols even where the study used another organism, and not in the table's order.

Genes (9): CXCR5, CD38, B3GAT1, CD19, CD27, CD4, ICOS, CD8A, CD24
Column: 12979_2023_Article_343.nxml--Antibody
Caption: CD45RA, and CCR7. For analysis of B cell subsets, cells were stained with CD19, CD**2**  Antibodies used for flow cytometry immune cell phenotyping in human peripheral blood mononuclear cells (PBMCs)CD3CD4CD8CD57ICOSPD-1CXCR5CD197 (CCR7)CD45RACD19CD24CD27CD38IgDCarboxylic acid, succinimidylester (live/dead)

Paper: PMC10152024
